Paper: PMC7703692
Source: Rummagene, which extracts columns of genes from supplementary tables. Genes are given as human symbols even where the study used another organism, and not in the table's order.

Column: main.nxml--SOX_Protein
Caption: box, which suggests that it may not be directly accessible to modification (Fig. 3; **Table 1**)  Table of Sox protein post translational modificationsSOX2SOX4SOX6SOX9SOX10SOX11SOX18SRY
Genes (8): SOX10 SOX11 SOX18 SOX2 SOX4 SOX6 SOX9 SRY
